Paper: PMC4272252
Source: Rummagene, which extracts columns of genes from supplementary tables. Genes are given as human symbols even where the study used another organism, and not in the table's order.

Column: ncomms6448-s1.pdf-1-Gene
Caption: Supplementary InformationSupplementary Figures 1-3, Supplementary Tables 1-2, Supplementary Notes 1-3 and Supplementary References
Genes (9): ATP8B1 FECH LMAN1 NARS1 NEDD4L ONECUT2 ST8SIA3 TXNL1 WDR7

Column: ncomms6448-s1.pdf-2-CPLX4
Caption: Supplementary InformationSupplementary Figures 1-3, Supplementary Tables 1-2, Supplementary Notes 1-3 and Supplementary References
Genes (6): ALPK2 GRP MALT1 RAX SEC11C ZNF532
